Paper: PMC8374538
Source: Rummagene, which extracts columns of genes from supplementary tables. Genes are given as human symbols even where the study used another organism, and not in the table's order.

Column: cmar-13-6411.nxml--Gene_markers
Caption: M1 macrophage markers (iNOS: rs=0.198, P=2.75e-10; IRF5: rs=0.061, P=5.62e-2; COX2: rs=0.243, P=8.91e-15) in BRCA (**Table 2**)  Correlation Analysis Between YBX1 and Markers of Immune Infiltrates via TIMERPurityP-valueCD19CD79ACD3DCD3ECD2CCL2CD68IL10iNOSIRF5COX2CD163VSIG4MS4A4AIDO1PDCD1CTLA4LAG3TIM3
Genes (19): CD19, CD163, CD79A, HAVCR2, MT-CO2, CD3E, IDO1, PDCD1, MS4A4A, VSIG4, OCA2, CD3D, CD2, IRF5, IL10, CTLA4, CCL2, CD68, LAG3
